Gene lists read by software from the paper's tables and supplementary files (Rummagene). Names were converted to human gene symbols, whatever the organism studied; row order is not kept.

Genes (653): AAMP, AASDHPPT, ACOT7, ACP1, ACTB, ACTG1, ACTR6, ADSS2, AHSA1, AKR1B1, ALAS1, ALDOA, ALDOC, AP2M1, AP3M2, APBB1, APLP1, APLP2, APP, ARCN1, ARF1, ARF3, ARF4, ARL1, ARL2, ARL3, ARL4C, ARL6IP1, ARL6IP5, ARL8B, ARPC2, ARPC3, ARPC5L, ARPP19, ASNS, ATF4, ATP1A1, ATP1B1, ATP2A2, ATP2B1, ATP5F1A, ATP5F1B, ATP5F1C, ATP5F1D, ATP5IF1, ATP5MC1, ATP5MC2, ATP5MC3, ATP5ME, ATP5MG, ATP5MJ, ATP5MK, ATP5PB, ATP5PD, ATP5PF, ATP5PO, ATP6AP1, ATP6AP2, ATP6V0B, ATP6V0E2, ATP6V1A, ATP6V1B2, ATP6V1D, ATP6V1E1, ATP6V1G1, ATP6V1G2, ATXN7L3B, B2M, B3GALT2, BAALC, BASP1, BCAP29, BCAP31, BCL11B, BEX1, BEX2, BEX3, BEX4, BEX5, BMERB1, BRI3BP, BRK1, BTF3, BUD23, C12orf57, C1QBP, C1orf115, C9orf78, CA11, CACYBP, CALM1, CALM2, CALM3, CALR, CAMKK2, CAMLG, CAP2, CCDC85B, CCND2, CCNI, CCT3, CCT6A, CCT7, CCT8, CD36, CD59, CDC42, CDC50A, CDK5R1, CEND1, CEP15, CFAP36, CFL1, CFL2, CHCHD10, CHCHD2, CHGA, CHGB, CHN1, CHRM2, CISD1, CKB, CLCN4, CLSTN1, CLTA, CMAS, COX14, COX17, COX4I1, COX5A, COX5B, COX6A1, COX6B1, COX6C, COX7A1, COX7A2, COX7A2L, COX7B, COX7C, COX8A, COXFA4, CPE, CPLX1, CREB3, CRYM, CSDE1, CSTB, CTSB, CUTA, CWC15, CYC1, CYCS, DAZAP2, DCTN1, DCTN2, DHPS, DHRS7, DIRAS2, DNAJA1, DNAJA2, DNAJC8, DRAP1, DSTN, DYNC1LI2, DYNLL1, DYNLRB1, DYNLT3, EBNA1BP2, EDF1, EEF1A1, EEF2, EFHD2, EHD3, EID1, EIF1, EIF1B, EIF3H, EIF3I, EIF3J, EIF3L, EIF4A2, EIF5, ELAVL4, ELMOD1, ELOB, ENC1, ENO1, ENO2, ENPP5, EPM2AIP1, EPS15, ETV1, ETV5, EXTL2, FABP3, FAHD1, FAIM2, FAU, FBXW7, FEZ1, FGFR1, FKBP2, FTH1, G3BP2, GABARAPL1, GABARAPL2, GABRA1, GABRG2, GADD45GIP1, GAP43, GAPDH, GAS7, GATD3, GET1, GHITM, GLO1, GNAO1, GNAS, GNG3, GNPTG, GOT1, GPM6A, GPR22, GPX4, GRB2, GRINA, GSTO1, GUCY1B1, GUK1, H2AZ1, H3-3B, H4C3, HACD3, HCFC1R1, HDGFL3, HIGD1A, HINT1, HLA-B, HNRNPC, HNRNPR, HSP90AA1, HSP90AB1, HSPA12A, HSPA13, HSPA5, HSPA8, HSPE1, HSPH1, IDH3A, IDI1, IMP3, INPP5F, INSIG1, IPCEF1, ISCU, ITM2A, ITM2B, ITM2C, JPT1, JTB, KLC1, KRAS, LAMTOR5, LDHA, LDHB, LMO4, LRPAP1, MACROH2A1, MAGED1, MAGEH1, MANBAL, MAP1B, MAP1LC3A, MAP1LC3B, MAP4, MAP7D1, MAT2B, MATR3, MDH1, MDH2, MED31, MGLL, MGST3, MICOS10, MLLT11, MOAP1, MOCS2, MORF4L1, MPC2, MRFAP1, MRFAP1L1, MRPL21, MRPS21, MTCH1, MTURN, MYBPHL, MYL12B, MYL6, MZT2B, NAA20, NAA38, NACA, NANS, NAP1L1, NAP1L2, NAP1L3, NAP1L5, NAPA, NAPB, NAXE, NDFIP1, NDFIP2, NDN, NDRG3, NDRG4, NDUFA1, NDUFA11, NDUFA12, NDUFA13, NDUFA3, NDUFA8, NDUFA9, NDUFAB1, NDUFAF4, NDUFB10, NDUFB11, NDUFB2, NDUFB4, NDUFB6, NDUFB9, NDUFC2, NDUFS2, NDUFS3, NDUFS5, NDUFS7, NECAB3, NEDD8, NEFL, NGRN, NHP2, NIPAL3, NME1, NPM1, NPTN, NREP, NRN1, NRSN1, NRXN2, NSF, NSG1, NSG2, NT5C3B, NTPCR, NUAK1, NUCKS1, NXPH2, OAZ1, OCIAD1, OLA1, OLFM1, PA2G4, PAK1, PARK7, PCBP1, PCMT1, PCP4, PCSK1, PCSK1N, PDHA1, PEBP1, PFDN1, PFDN5, PFKM, PFKP, PFN2, PGK1, PGM2L1, PGRMC1, PINK1, PJA2, PKM, PLEKHB2, PLK2, PNMA1, PNMA2, PNMA8A, PNRC1, POMP, PPA1, PPIA, PPP2CA, PPP2R1A, PRDX1, PRDX2, PRDX5, PRELID1, PREPL, PRKAR1A, PRKCZ, PRNP, PRPF19, PRXL2A, PSAP, PSMA5, PSMA7, PSMB1, PSMB3, PSMB6, PSMC3, PSMD6, PTGES3, PTGR1, PTMA, PUM1, PYURF, RAB14, RAB2A, RAB39B, RAB3A, RAB6B, RAC1, RACK1, RAD21, RAN, RBX1, RCN2, REEP1, REEP5, RETREG1, RFK, RGS4, RHEB, RNF187, RNF7, RPL10A, RPL11, RPL12, RPL13, RPL13A, RPL14, RPL15, RPL17, RPL18, RPL19, RPL22, RPL23, RPL24, RPL26, RPL27, RPL27A, RPL3, RPL30, RPL31, RPL32, RPL34, RPL35, RPL35A, RPL36, RPL37, RPL37A, RPL38, RPL4, RPL5, RPL6, RPL7A, RPL8, RPLP0, RPS11, RPS12, RPS13, RPS14, RPS15, RPS15A, RPS16, RPS18, RPS19, RPS20, RPS21, RPS23, RPS24, RPS25, RPS27A, RPS28, RPS29, RPS3, RPS3A, RPS4X, RPS6, RPS7, RPS8, RPS9, RRAGA, RSL24D1, RTF2, RTN1, RTN3, RTN4, RUNDC3A, SAMM50, SAP18, SARAF, SBDS, SCAMP1, SCG3, SCG5, SCN2B, SCOC, SCRN1, SEC11C, SEC62, SELENOK, SELENOM, SELENOT, SELENOW, SEMA3E, SERBP1, SERINC1, SERINC3, SERPINI1, SEZ6L2, SGTB, SHISA4, SKP1, SLC22A17, SLC25A3, SLC25A4, SLC25A5, SLC25A6, SLC38A2, SLIRP, SLU7, SMDT1, SMIM12, SMIM26, SMIM29, SMIM43, SNAP25, SNCA, SNCB, SNRPD1, SNRPD2, SNU13, SNX10, SOD1, SORL1, SPARCL1, SPCS1, SPRED2, SPRYD3, SRP14, SRP9, SRPK2, SRSF5, ST13, ST3GAL5, STMN1, STMN2, STMN3, STMN4, STRAP, SUB1, SUCLA2, SULT4A1, SUMO2, SVIP, SYT11, SYT13, SYT4, TAF7, TAGLN3, TALDO1, TCEAL2, TCEAL7, TGOLN2, THY1, TIMM13, TIMP2, TLN2, TM6SF1, TMBIM6, TMEM14A, TMEM160, TMEM167A, TMEM183A, TMEM35A, TMEM59, TMEM59L, TMEM70, TMSB10, TMSB4X, TMX2, TMX4, TOLLIP, TOMM20, TOMM7, TPI1, TPRG1L, TPT1, TRIB2, TRIM23, TRIM37, TRIR, TRMT10C, TSC22D3, TSLIG3A, TSPAN13, TSPAN3, TSPAN7, TTC9B, TUBA1A, TUBA1B, TUBA4A, TUBB2A, TUBB4A, TUBB4B, TXN, TXN2, TXNL1, TYW3, UBB, UBC, UBE2N, UBL5, UCHL1, UGP2, UQCC2, UQCR10, UQCRB, UQCRC1, UQCRC2, UQCRFS1, UQCRH, UQCRQ, USP11, USP46, VAMP2, VDAC1, VDAC2, VDAC3, VPS28, VPS29, VPS35, VPS41, VSNL1, WBP2, WDR47, YPEL5, YWHAB, YWHAE, YWHAG, YWHAH, YWHAZ, ZMAT2
Column: 43587_2024_640_MOESM4_ESM.xlsx-Tab3_-_Exc_upregulated_genes-EXC6

Genes (143): ACTB, ACTG1, ADAMTS18, AHCYL1, ALDOC, APLP1, APOD, AQP4, ARF1, ATOX1, BCAT1, BIN1, C21orf91, CBR1, CD47, CD63, CD81, CD9, CDH19, CFL2, CILK1, CIRBP, CKB, CLDND1, CLIC4, CLU, CLVS1, CNBP, CNP, CSRP1, CST3, DNM1L, EIF1, ELOVL5, ENAH, ENDOD1, ENO1, FADS1, FAM107A, FAM107B, FAU, FTH1, FTL, GAPDH, GFAP, GLUL, GPR37, GSTP1, H3-3B, HBB, HEPN1, HHIP, HNRNPK, HSPA2, HTRA1, IL6ST, INSIG1, ITM2B, ITM2C, KHDRBS1, LAMP1, LAMP2, LARP6, LMNA, LRP6, MAG, MAL, MAP1A, MARCKSL1, MCAM, MIGA1, MT2A, MT3, MXI1, MYL6, NENF, NUCKS1, NUCLEOLIN, OPALIN, PEBP1, PGRMC1, PLAAT3, PLLP, PPFIA2, PRR18, PSAP, PTN, PTPDC1, PTTG1IP, RACK1, RGCC, RHOB, RNASE1, RO60, RPL10A, RPL11, RPL13, RPL13A, RPL15, RPL18, RPL19, RPL3, RPL30, RPL35, RPL37A, RPL8, RPLP0, RPLP1, RPLP2, RPS11, RPS12, RPS15, RPS16, RPS18, RPS19, RPS2, RPS25, RPS5, RPS6, RPS8, SBDS, SCARB2, SCD, SCG3, SELENOW, SEMA3B, SLC11A2, SYT11, TF, TM9SF3, TMBIM6, TMEM106B, TMEM144, TMEM165, TMEM258, TMTC4, TSC22D4, TUBA1A, TUBB2B, TXNIP, UBC, VWA1, ZNF146
Column: 43587_2024_640_MOESM4_ESM.xlsx-Tab4_-_oligos_gene_scores-OLIGOdown

Genes (137): ABCA6, ACTN2, ADAMTSL3, ADGRB3, ADGRL3, AGAP1, AK5, ANAPC16, ANKRD36C, ANLN, APOLD1, ARGLU1, ARHGAP22, ARHGEF10, ARHGEF7, ATG7, ATM, ATXN1, BCAS3, BCL2, CA2, CADM2, CAMKMT, CD22, CDK18, CDKL1, CHKA, CNTNAP2, CNTNAP4, COMMD10, CORO2B, CPM, CPQ, CSMD1, CTNNA2, DIP2C, DLG1, DLG2, DOCK10, DOCK3, DOCK5, DPP6, DPYSL5, DSCAM, DSCAML1, ELMO1, ERBB4, FAM13B, FAM171A1, FBXO32, FHIT, FMN1, FMNL2, FRMD5, GPI, GRIA4, GRID2, HERC4, HIP1, HIVEP3, HSP90AA1, HSP90B1, HSPH1, IL1RAPL1, KAZN, KCNK1, KCTD8, L3MBTL4, LRP1B, LRRC63, LSAMP, LUC7L3, MACROD2, MAGI2, MAML2, MAN2A1, MAPT, MOBP, MVB12B, NCKAP5, NEGR1, NEK1, NKAIN2, NTM, OTUD7A, PACS2, PAQR8, PCSK6, PDE4D, PDZD2, PEX5L, PHLPP1, PLA2G4C, PLCL1, PLD5, PLEKHG1, PNISR, PPP1R9A, PPP2R2B, PRKCA, PRKX, PRUNE2, RAD51B, RANBP17, RASGRF1, RASGRF2, RBFOX1, RFTN2, RNF220, SEMA5A, SGIP1, SLC24A2, SLC25A13, SLC39A11, SLC5A11, SMYD3, SNAP25, SORCS2, SRCIN1, SRPRB, SRRM2, ST18, ST6GALNAC3, STAG1, STMN2, TANC2, TAOK1, TFDP2, TLN2, TTLL7, VSNL1, WDPCP, WWOX, ZBTB16, ZDHHC20, ZNF365, ZSWIM6
Column: 43587_2024_640_MOESM4_ESM.xlsx-Tab4_-_oligos_gene_scores-OLIGOup

Genes (159): ACTB, ACTG1, AMD1, AMER2, APLP1, APOD, APP, ARL6IP5, ATP1B1, B2M, BIN1, BNIP3L, CALM1, CALM2, CAMK2N1, CANX, CBR1, CCP110, CD9, CDH19, CFL2, CIRBP, CKB, CLDND1, CLIC4, CLU, CNDP1, CNP, COX4I1, CRYAB, CSRP1, CTNNA1, DDX24, DNAJB2, DPYSL2, DYNC1I2, EDIL3, EID1, EIF1, ENDOD1, ENPP2, ERMN, EVI2A, FADS1, FAM107B, FAM177A1, FAU, FEZ1, FTH1, FTL, GAPDH, GLUL, GNAI1, GPM6B, GPR37, GPRC5B, H3-3B, HHIP, HSP90AA1, HSP90AB1, HSP90B1, HSPA2, ITGB8, ITM2B, KTN1, LAMP1, LAMP2, LPAR1, MAG, MAL, MARCKSL1, MFSD6, MIGA1, MOG, MTDH, MXI1, NDRG1, NDRG2, NECAB1, NENF, NIPAL3, NUCKS1, NUCLEOLIN, OCIAD1, OLIG1, OMG, OPALIN, PEBP1, PLAAT3, PLLP, PLP1, PMP22, PPFIA2, PPP1R14A, PRNP, PSAP, PTGDS, PTMA, PTN, PTP4A2, QDPR, RDX, REEP3, RETREG1, RGCC, RHOU, RNASE1, RNF13, RPL11, RPL13, RPL13A, RPL18, RPL19, RPL37A, RPL38, RPLP1, RPLP2, RPS11, RPS14, RPS15, RPS16, RPS19, RPS6, RPS8, RTN3, SARAF, SCARB2, SCD, SEC62, SELENOP, SELENOW, SEMA3B, SERINC1, SLC12A2, SLC31A2, SLCO1A2, SMARCA5, SPP1, SPTLC2, SRP14, STMN4, SUN2, SYT11, TACC1, TERF2IP, TF, TMBIM6, TMEM144, TMTC4, TSC22D4, TTYH2, TUBA1A, TXNIP, UBB, UBC, UBXN4, VWA1, YWHAB, YWHAE
Column: 43587_2024_640_MOESM4_ESM.xlsx-Tab4_-_oligos_gene_scores-LIMONE0

Genes (304): ABCA8, ACYP2, ADAM10, ADGRB3, AGAP1, AGTPBP1, AHI1, AK5, AKAP6, AKT3, ANK2, ANK3, ANKIB1, ANKRD28, ANKRD36, ANKRD36C, ANO4, AOPEP, AP3B1, APBB2, ARAP2, ARGLU1, ARHGAP21, ARHGEF10, ARID4B, ASH1L, ASPA, ATM, ATRX, ATXN1, AUTS2, BACH2, BAZ2B, BCAS3, BDP1, BOD1L1, BPTF, BRD10, C10orf90, CACNA2D1, CADM2, CALD1, CCDC88A, CCP110, CD22, CDC14B, CDC42BPA, CDH20, CDK13, CDK19, CDK5RAP2, CEP290, CERCAM, CHD2, CHD7, CHKA, CLASP1, CLASP2, CLDN11, CLMN, CNTNAP2, CNTNAP4, COBL, COL4A5, COLGALT2, CPQ, CTNNA3, CTNND2, DAAM2, DENND4A, DIP2B, DIP2C, DIXDC1, DLC1, DLG1, DLG2, DMD, DNAAF9, DNAJC6, DNM3, DOCK1, DOCK10, DOCK3, DOCK4, DOCK5, DOCK9, DPYD, DSCAML1, DTNB, ELF2, ELMO1, ENOSF1, ENOX1, EPS15, ERBB4, ERBIN, EVA1C, EXOC6B, FAF1, FAM13B, FBXL7, FCHSD2, FHIT, FMNL2, FNBP1, FNBP4, FOLH1, FOXP1, FRMD4B, FRMD5, FRYL, FTO, FUT8, GAB1, GAB2, GARNL3, GNAO1, GOLGA4, GPHN, GREB1L, GRID1, GRM3, HECW2, HERC1, HIBCH, HIP1, HIPK2, HS3ST5, IL1RAPL1, INVS, ITFG1, ITSN2, IWS1, JAKMIP2, JMJD1C, KCNH8, KCNMB4, KIF13A, KIF13B, KIF6, KIRREL3, KLHL32, KLHL4, KMT2E, KNOP1, L3MBTL4, LAMA2, LIMCH1, LRRC63, LRRC7, LUC7L3, MAGI2, MAN2A1, MAP4K4, MAP4K5, MAP7, MAPT, MBD5, MEIS2, MICAL3, MPHOSPH8, MYO1D, MYO1E, MYO5A, MYO6, NAALADL2, NALCN, NCAM2, NCKAP5, NCOA7, NCOR1, NEK1, NEO1, NFASC, NKAIN2, NKTR, NLGN1, NPAS3, NRXN3, NSMCE2, OTUD7A, PALM2AKAP2, PCDH9, PCM1, PDE1A, PDE1C, PDE4B, PDE8A, PEAK1, PEX5L, PHACTR4, PHIP, PHLPP1, PIEZO2, PKD2, PKP4, PLCL1, PLD1, PLEKHH1, PLPPR1, PLXDC2, PNISR, POLR2F, PPFIA2, PPM1H, PPP1R16B, PPP1R21, PPP1R9A, PPP2R2B, PPP2R3A, PRKN, PRUNE2, PSME4, PTBP2, PTK2, PTPN13, PTPRD, PTPRK, PXK, QKI, RABGAP1L, RAD50, RALGAPA1, RASGRF2, RBM25, RBM6, RERE, RFTN2, RNF130, RNF220, ROBO1, SAMD12, SCAPER, SDCCAG8, SFSWAP, SGK1, SH3D19, SH3GL3, SH3TC2, SHROOM4, SHTN1, SIK3, SIPA1L1, SLAIN1, SLC22A15, SLC22A23, SLC24A2, SLC39A11, SLC44A1, SLC5A11, SLC9A9, SLCO3A1, SLF2, SLTM, SNX29, SPATA6, SPECC1, SPTBN1, SRCIN1, SRRM2, SSH2, ST18, ST6GALNAC3, STARD13, STRN, SVEP1, SYNDIG1, TBC1D5, TCF12, TJP1, TMEFF2, TMTC2, TNRC6B, TP53TG5, TRIM2, TRPC4AP, TSPAN5, TTC17, TTLL7, TULP4, U2SURP, UBE2E2, UBE4B, UNC5C, USP32, USP34, USP47, USP54, UVRAG, VPS13B, VRK2, WDPCP, WWOX, XRN1, ZBTB20, ZDHHC20, ZEB2, ZFYVE16, ZHX2, ZNF280D, ZNF37A, ZNF536, ZNF638, ZSWIM6
Column: 43587_2024_640_MOESM4_ESM.xlsx-Tab4_-_oligos_gene_scores-LIMONE1

Genes (221): ABCA6, ACTN2, ADAM10, ADGRB3, AFDN, AFF3, AGPAT4, AGTPBP1, AIG1, AKAP9, AKT3, AMPD3, ANKRD11, ANKRD36, ANKRD36C, ARB2A, ARGLU1, ARHGAP21, ARHGAP22, ARHGEF7, ATM, ATP10B, ATP8A1, ATP9B, ATRX, BAZ2B, BCAS3, BDP1, BLTP1, BOD1L1, BPTF, C10orf90, CBFA2T2, CCDC88A, CCNY, CD22, CDK18, CDKAL1, CEP170, CEP290, CEP350, CHN2, CLASP1, CNTNAP2, CNTNAP4, COL4A5, COMMD10, CSPP1, CTNNA3, DLC1, DLG1, DLG2, DMXL1, DNAAF9, DNM3, DOCK10, DOCK3, DOCK5, DPYD, DPYSL5, DSCAML1, DST, DTNA, DTNB, DYNC1I1, ELF1, ELMO1, EPB41L2, ERC1, FAM171A1, FBXO32, FHIT, FMNL2, FRMD5, FRYL, GAB2, GOLGA4, GPHN, GRID1, HECTD4, HERC4, HIVEP3, IL1RAPL1, IQCJ-SCHIP1, ITGA2, IWS1, KANSL1L, KCTD8, KIDINS220, KIF21A, KIF5C, KMT2C, KNOP1, LDB3, LGR5, LRP1B, LRP2, LRRC63, LUC7L3, MACF1, MACROD2, MAGI1, MAGI2, MAN2A1, MAP4K4, MAP7, MAPK10, MAPRE2, MBD5, MDN1, MGAT5, MICAL3, MINDY2, MOBP, MPDZ, MVB12B, MYCBP2, MYO1D, MYO1E, MYO5A, MYO9B, NASP, NAV2, NBPF1, NCKAP5, NCOA7, NEGR1, NEK1, NKAIN2, NKTR, NT5DC1, NTM, OTUD7A, PACS2, PBRM1, PCM1, PCSK6, PDE1A, PDE4D, PEX5L, PHACTR1, PHIP, PIEZO2, PKP4, PLA2G4C, PLCL1, PLEKHG1, PLEKHH1, PNISR, PPP1R12B, PREX2, PRKCA, PRRC2C, PRUNE2, PSEN1, QKI, RAD50, RAD51B, RALGAPA1, RANBP17, RASGRF1, RASGRF2, RASGRP3, RBFOX1, RBM25, RBM6, RNF220, RPS6KA5, SACS, SAMD12, SASH1, SCAPER, SGCD, SGIP1, SHROOM4, SLAIN1, SLC13A3, SLC25A13, SLC25A29, SLC39A11, SLC5A11, SLF2, SLTM, SNX29, SOBP, SPATA6, SPIDR, SRCIN1, SRRM1, SSBP2, ST18, ST6GALNAC3, STAT2, SYNDIG1, SYNE1, SYNJ2, TANC1, TANC2, TBC1D12, TBC1D5, TBCK, TMEM63A, TTC14, TTC3, TTLL11, TTLL5, U2SURP, UACA, UBE2E2, UGGT2, UPK3B, USP34, USP47, VPS13B, WDPCP, WWOX, ZDHHC14, ZDHHC20, ZFYVE16, ZNF638, ZNF652
Column: 43587_2024_640_MOESM4_ESM.xlsx-Tab4_-_oligos_gene_scores-LIMONE4

Genes (216): AAK1, ABCA5, ACTN2, ACYP2, ADAM10, AFDN, AFF3, AGPAT4, AKAP9, ANKH, ANKRD18A, ANKRD36C, APBB2, ARHGAP21, ARHGAP22, ASPA, ATP10B, BAIAP2L2, BAZ2B, BBS9, BCAS1, BTBD9, C10orf90, CAPN3, CBFA2T2, CCDC91, CCNY, CDH20, CDK18, CDKAL1, CEP170, CFTR, CHN2, CNTNAP2, CNTNAP4, COL16A1, CORO2B, CTNNA3, CTTNBP2, CYRIB, DICER1, DLC1, DLG1, DLG2, DMXL1, DNAAF9, DNM3, DOCK10, DOCK3, DOCK5, DPYD, DPYSL5, DSCAML1, DST, DTNA, DTNB, DYNC1I1, EPB41L2, ERC1, FAM13C, FAM171A1, FAR1, FBXO32, FGD4, FHIT, FMNL2, FRMD4B, FRMD5, GAB1, GAB2, GLDN, GNG7, GSK3B, HECTD4, HERC4, HHATL, HS3ST5, IGSF11, IQGAP1, ITCH, ITGA2, JAZF1, KCTD8, KIDINS220, KIF21A, KIF5C, KIZ, KLF7, KNOP1, LDB3, LGR5, LPP, LRP2, LRRC63, LRRFIP2, LRRTM3, MACF1, MACROD2, MAGI1, MAGI2, MAN2A1, MAP3K7, MAP4K4, MAP7, MAPK10, MAPRE2, MBD5, MEGF10, MEIS1, MGAT5, MICAL3, MITF, MOB3B, MOBP, MOG, MVB12B, MYO1D, MYO1E, NASP, NCKAP5, NEGR1, NFE2L2, NKAIN2, NRXN3, NSMCE2, NT5DC1, NTM, OTUD7A, PADI2, PCSK6, PDE1A, PDE4B, PDE4D, PDE8A, PEX5L, PHACTR1, PIEZO2, PKP4, PLCL1, PLEKHG1, PLEKHH1, PLPP1, POGZ, PPFIBP1, PPP1R12B, PPP2R2B, PREX2, PRKCA, PRR5L, PRUNE2, PSEN1, PXK, QKI, RAB30, RAD51B, RALGAPA1, RAPGEF5, RASGRF1, RASGRF2, RBFOX1, RCAN2, RNF144A, RNF220, RPS6KA5, RSRP1, S100B, SAMD12, SASH1, SEMA5A, SERPINI1, SESN1, SGMS1, SH3KBP1, SH3TC2, SHROOM4, SLC13A3, SLC25A13, SLC25A29, SLC39A11, SLC5A11, SLCO3A1, SMURF1, SNCA, SNX29, SOBP, SPATA6, SPIN1, SSBP2, ST18, ST6GALNAC3, STAT2, STK39, SUPT3H, SYNJ2, TANC1, TANC2, TBC1D12, TESK2, TLN2, TMEM165, TRPS1, TSPAN5, TTLL11, TTLL5, UBE2E2, USP31, USP32, UVRAG, WDFY2, WSB1, ZCCHC7, ZDHHC14, ZDHHC20, ZFYVE16, ZKSCAN1, ZNF708
Column: 43587_2024_640_MOESM4_ESM.xlsx-Tab4_-_oligos_gene_scores-JAKEL1

Genes (82): ANO4, APOD, ARL6IP5, ATOX1, B2M, BEX3, BTF3, CBR1, CD63, CD9, CFL2, CHCHD2, CKB, CNDP1, COX4I1, COX5B, COX6C, COX7A2, COXFA4, CRYAB, CSRP1, CUTA, DBI, DYNLL1, EIF1, FAU, FTH1, FTL, GABARAPL2, GSTP1, H3-3B, HEPN1, HHIP, HINT1, KIAA0930, MAL, NDUFB7, NDUFS5, NINJ2, OPALIN, PALM2AKAP2, PARK7, PEBP1, PHYHIPL, PLPP2, PLXDC2, POLR2I, PPA1, PRDX1, PSMA7, PSMB1, PTGDS, PTN, RGCC, RNASE1, RPL10, RPL10A, RPL11, RPL13A, RPL19, RPL21, RPL30, RPL7, RPL7A, RPL8, RPS27A, RPS3A, RPS4X, RPS5, RPS6, RPSA, SKP1, SOD1, SPCS1, SRP14, STARD13, TALDO1, TMEM258, TOMM7, TPPP3, UBB, ZNF565
Column: 43587_2024_640_MOESM4_ESM.xlsx-Tab4_-_oligos_gene_scores-JAKEL6

Paper: PMC11257952 (part 2 of 2)
